Source: Rummagene, which extracts columns of genes from supplementary tables. Genes are given as human symbols even where the study used another organism, and not in the table's order.

Genes (8): ARID1A, IGF1R, KRAS, MYC, PIK3CA, SMAD4, TP53, VEGFA
Column: cells-14-01895.nxml-Table_3-Gene_Pathway

Paper: PMC12690993
